Paper: PMC11826603
Gene lists read by software from the paper's tables and supplementary files (Rummagene). Names were converted to human gene symbols, whatever the organism studied; row order is not kept.

Column: abo-84-04-0391.nxml-Table_1-Gene
Genes (31): CFH, CHM, ABHD12, CEP250, BBS1, BBS12, CRB1, CNGA1, AIPL1, CNGB1, CRX, ALMS1, CLRN1, CDHR1, BBS2, EYS, CNGA3, CEP290, ABCA4, CA4, ADGRV1, PCARE, COL2A1, BEST1, CDH23, CNGB3, CERKL, ARL6, BBS10, C1QTNF5, CIB2

Column: abo-84-04-0391.nxml-Table_1-Gene_1
Genes (28): PAX6, GUCA1B, PDE6C, GUCA1A, OAT, PDE6B, LRAT, NR2E3, IMPDH1, PDE6A, GUCY2D, NPHP4, MERTK, HK1, NRL, FBN2, PCDH15, INVS, NMNAT1, PNPLA6, FSCN2, PDZD7, NPHP1, MKKS, OFD1, LCA5, MFSD8, MFRP

Column: abo-84-04-0391.nxml-Table_1-Gene_2
Genes (28): USH1C, TIMP3, SNRNP200, ROM1, UNC119, RLBP1, PRPH2, TOPORS, PRPF31, TULP1, RPGRIP1, USH2A, RPE65, RBP3, RP2, RP1L1, RDH12, RGR, RHO, RAB28, RPGR, RP1, RD3, RS1, PRPF8, USH1G, SAMD11, SAG
